Gene lists read by software from the paper's tables and supplementary files (Rummagene). Names were converted to human gene symbols, whatever the organism studied; row order is not kept.

Genes (7): CCL2 CCL20 CCL7 CXCL1 CXCL10 CXCL2 LIN28A
Column: ijbsv20p4044s1.pdf-1-CXCL5

Genes (10): CCL2 CCL20 CCL7 CXCL1 CXCL10 CXCL2 CXCL5 IL36A IL36G TNF
Column: ijbsv20p4044s1.pdf-2-Gene_name

Paper: PMC11302891
